Paper: PMC11821003
Gene lists read by software from the paper's tables and supplementary files (Rummagene). Names were converted to human gene symbols, whatever the organism studied; row order is not kept.

Column: sensors-25-00892.nxml-Table_7-Function
Genes (11): F12, ATP5PF, F7, F9, F10, F11, F2, F5, F3, MAMLD1, F8
